Source: Rummagene, which extracts columns of genes from supplementary tables. Genes are given as human symbols even where the study used another organism, and not in the table's order.

Genes (17): APCS APOA1 FGA APOC3 GSN PF4 C3 CLU ITIH4 HBB SERPINA1 ALB IGL VTN APOE PPBP CFH
Column: ao4c03307_si_001.pdf-1-Unnamed_2

Genes (19): C4A ITIH2 C8G HPX TF GC C9 C1QB CFHR1 ACTG1 LBP IGLL5 SERPINC1 APOA4 HP APOC1 PLG FGB A2M
Column: ao4c03307_si_001.pdf-2-F2

Genes (16): FN1 AHSG LYZ LPA SERPINA5 C4BPA F10 HRG PROS1 CP CPB2 F5 C1S KNG1 APOA2 PRG4
Column: ao4c03307_si_001.pdf-3-APOB

Genes (17): CFB F9 SPP2 SELENOP FCN2 APOC2 SAA4 AMBP TTR C5 APOL1 HABP2 APOD C8B SERPINA3 APOH GPX3
Column: ao4c03307_si_001.pdf-4-SERPING1

Genes (17): C7 C1R CDH1 CFHR5 A1BG IGFBP3 COL18A1 C6 SAA2 ORM1 ITIH1 HBD IGFALS SERPINF1 SAA1 MMRN1 PON1
Column: ao4c03307_si_001.pdf-5-PCOLCE

Genes (20): RBP4 TLN1 PGLYRP2 PFN1 VWF FERMT3 CFI ACTA1 SERPINF2 TGFBI FLNA LECT2 AGT RNASE3 C8A APOF RARRES2 PROC PROZ LTF
Column: ao4c03307_si_001.pdf-6-SERPIND1

Genes (17): GAPDH FBLN1 QSOX1 S100A9 VCL F7 CFL1 CPN2 ITGB3 SERPINA4 AZGP1 ORM2 MGP CPN1 APOC4 LGALS3BP ITGA2B
Column: ao4c03307_si_001.pdf-7-JCHAIN

Genes (17): MYH9 LUM STOM PKM BDNF CFP F13A1 CD5L ECM1 CD14 C1QA MPO ACTB FCN3 PPIA TUBB1 YWHAZ
Column: ao4c03307_si_001.pdf-8-CFD

Genes (22): LRG1 MASP1 MYL6 LTBP1 ACTN1 AFM COL6A3 TMSB4X ANGPT1 TUBA4A CRP PZP PRDX2 TAGLN2 SERPINA6 TIMP3 SLC4A1 GPLD1 PARVB THBS4 CAP1 HPR
Column: ao4c03307_si_001.pdf-9-ENO1

Genes (17): BLVRB F11 HSPA8 F12 CKM PF4V1 CA1 APOA5 ALDOA S100A8 CCL18 MASP2 HSPA5 PDGFB TPM4 CCN2 HPSE
Column: ao4c03307_si_001.pdf-10-TFPI

Genes (18): MSN WDR1 PGK1 HLA-B EXT1 PIGR PLEK H4C1 LDHB C2 CRTAC1 GNAI2 SERPINE2 CST3 ILK CNDP1 SPTA1 CLIC1
Column: ao4c03307_si_001.pdf-11-IGLV6-57

Genes (14): DNAJC3 MAN1A1 HSP90B1 RSU1 ATP2A3 ATP5F1A PPIB PLTP GAS6 SEMA3B HLA-A ITGB1 ZG16 F13B
Column: ao4c03307_si_001.pdf-12-ARPC4

Genes (19): ANGPTL6 COL6A1 CNN2 PNP SERPINA7 PDIA3 COLEC11 GP1BA CD36 ZYX VEGFC IGFBP4 AZU1 ANG HSPB1 CAVIN2 SNCA GSTP1 SPTB
Column: ao4c03307_si_001.pdf-13-CTSG

Genes (16): NAP1L1 HSP90AA1 CALD1 LPL ATP5F1B ITGA6 ARPC5 CCL14 CSRP1 ACTR2 MGAT1 PDLIM1 TPI1 ANGPTL3 COL6A2 PTGDS
Column: ao4c03307_si_001.pdf-14-ST6GAL1

Genes (15): ISOC1 YWHAE TGFB1 F8 CAT RAB7A DIPK2A ANXA1 PLA1A EHD3 BASP1 ACTR3 CANX GPX1 SOD3
Column: ao4c03307_si_001.pdf-15-AK1

Genes (19): GP5 ASPN HYAL1 BPIFA1 LDHA TFRC CALML5 ANK1 P4HB EHD1 SERPINE1 BTD RAN PCOLCE2 LCP1 CAMP CCT8 METRNL MDH2
Column: ao4c03307_si_001.pdf-16-PECAM1

Paper: PMC11238302
